Paper: PMC10973186
Gene lists read by software from the paper's tables and supplementary files (Rummagene). Names were converted to human gene symbols, whatever the organism studied; row order is not kept.

Column: main.nxml-Table_1-Gene
Genes (9): CLOCK, GAPDH, PER2, ITPR2, ATP2B1, FBXL3, CRY2, PHLPP1, CA2
